Source: Rummagene, which extracts columns of genes from supplementary tables. Genes are given as human symbols even where the study used another organism, and not in the table's order.

Genes (5): HSPA5 BCAP31 BCL2 DDIT3 PINK1
Column: 41419_2025_7907_MOESM1_ESM.pdf-8-Bcl-2

Paper: PMC12480763
